Gene lists read by software from the paper's tables and supplementary files (Rummagene). Names were converted to human gene symbols, whatever the organism studied; row order is not kept.

Genes (25): GNPAT CFH ARSA MT-ND5 ADAMTS13 PCSK9 JAG1 FTL MT-CYB LDLR DBT POMGNT1 FAM161A PRNP HEXB BBS2 C1GALT1C1 HFE HSD17B4 ACADS ACTN3 FGFR4 MT-ND4 DPYD IL4R
Column: Table_15.xlsx-S17_Deleterious_SNVs_for_MZT1-gene_consensus
Caption: the heterokaryotypic co-twins were related with nitrogen compound and organic substance metabolic processes ( **Dataset S18A**)  Gene ontology enrichment annotations  Click here for additional data file

Genes (14): BIVM-ERCC5 FTL NQO1 BBS2 PRNP ELAC2 PHYKPL MT-CYB DBT IL4R CST3 HEXB GNPAT GCDH
Column: Table_15.xlsx-S17_Deleterious_SNVs_for_MZT2-gene

Genes (15): FAM161A FTL DPYD HEXB BIVM-ERCC5 DBT BBS2 MT-ND5 MT-ND4 CST3 PRNP MT-CYB GNPAT ACADS GCDH
Column: Table_15.xlsx-S17_Deleterious_SNVs_for_MZT3-gene

Genes (18): BBS2 HEXB ACADS DBT FAM161A FTL BIVM-ERCC5 MLH3 AIP HSD17B4 IL4R ELAC2 MT-CYB POLG PRNP HPS5 GCDH GNPAT
Column: Table_15.xlsx-S17_Deleterious_SNVs_for_MZT4-gene

Genes (20): DBT NQO1 PRNP IQCB1 MT-CYB IL4R NEK1 FTL IVD HEXB HSD17B4 BIVM-ERCC5 ACADS GALT JAG1 CST3 FAM161A BBS2 ARSA ELAC2
Column: Table_15.xlsx-S17_Deleterious_SNVs_for_MZT5-gene

Genes (13): IL4R HEXB FAM161A PRNP AIP MT-ND5 BBS2 MT-ND4 TTC21B BIVM-ERCC5 DBT MT-CYB GALT
Column: Table_15.xlsx-S17_Deleterious_SNVs_for_MZT6-gene

Genes (17): HEXB IQCB1 MT-CYB FAM161A DBT HPS5 BBS2 BLK JAK3 CST3 HSD17B4 NQO1 ELAC2 GCDH ADA ALAD BIVM-ERCC5
Column: Table_15.xlsx-S17_Deleterious_SNVs_for_MZT7-gene

Genes (16): FAM161A MT-ND5 BIVM-ERCC5 ACAD9 FTL GCDH SACS MT-CYB DBT BBS2 PRNP MT-ND4 HSD17B4 ARL13B SEMA4A HEXB
Column: Table_15.xlsx-S17_Deleterious_SNVs_for_MZT8-gene

Genes (19): CST3 GNPAT HSD17B4 FAM161A SBF1 BIVM-ERCC5 PTPRJ IL4R FTL MT-CYB SEMA4A HEXB IQCB1 DBT PRNP ADA BBS2 GCDH FANCA
Column: Table_15.xlsx-S17_Deleterious_SNVs_for_MZT9-gene

Genes (17): ACADS HSD17B4 FAM161A DBT IGHMBP2 FTL HEXB DPYD PRNP BIVM-ERCC5 MT-CYB NQO1 ALAD ANO10 BBS2 SEMA4A GNPAT
Column: Table_15.xlsx-S17_Deleterious_SNVs_for_MZT10-gene

Genes (789): TRIO ACTG1 SIVA1 RBFOX2 TTLL12 COL5A2 FNBP1 HNRNPA3 PDLIM7 MYO10 PPP1R9B AHRR ZC3H3 FST IGDCC4 GPX7 TOB2 AP1B1 WDR18 ADAR ARMC1 SLC9A1 TGFBI TRPV2 PGAP6 PGRMC2 USB1 SPTBN1 TMEM41B ZNF74 EEPD1 KDM5B PHETA2 RANBP2 SERINC5 SLC11A2 CDC37L1 CDK10 BTG1 KDELR3 SLC25A36 CLDN4 GBP1 ZRSR2 ZNF518B LAMP1 ARMCX4 CNN2 MORF4L1 STRN MRS2 CDC123 TRMT9B PAM AEN ZNF76 UBE2E2 PHRF1 CTHRC1 SLC25A37 TWIST2 FLNC DKK1 WDR53 RPS16 MED24 CCSER1 C19orf12 SETX SEPTIN9 ACTG2 LMTK2 OLFM2 NBPF12 APBB3 ACP2 MTO1 RPS28 PCBP3 ABHD17C ATAD3A PDIA6 PTPN23 CAPNS1 FARP2 VGLL4 SVIL DSP TLE5 DENND10 UCK2 CTSZ PYCR1 NUAK1 MRPS7 IFI16 ATP2B4 XYLT1 RUNDC1 PXDN PTPRS TMEM68 GAPVD1 NPRL3 SAC3D1 COL6A1 COTL1 FAM3C EPB41L3 CNDP2 ULBP2 MGAT5 ZNF446 AEBP1 GMEB2 PDCD1LG2 SIDT2 NPIPB15 HMGB1 KLF7 GLIS1 CHPF CDKN2D PDXK DCLK2 RNF130 SNX19 PRMT2IP SNAPC3 NIPA1 ELFN1 ZFAND2A BGN ALKBH5 CHD8 IGFBP5 HACD1 PRRC2A RPLP1 WWC2 GLRX5 RNF187 UPK2 ENDOD1 B4GALT5 VAMP3 IMPDH1 STK32C WNT5A ASB13 OGDH DYNLL1 AIP LAMA4 NRG1 BCAS4 WASHC2C COL5A3 MPDU1 ANKRD40 HLA-G WWTR1 PHLDA1 MYBL2 ZNF335 SLC38A2 FNDC3B RRP12 FLNB DLG5 NOL9 NAXE FES NPDC1 ATRN MXRA8 CAPN2 DOCK5 COL4A2 PTEN VPS28 KIFAP3 PUDP TTC3 ADCY9 CCDC88B ERN1 DPP7 FAM107B PKD2 MAU2 IQSEC1 RIC8A MRPL45 SEC24D STXBP5 SART1 NDST1 PDE4DIP CSAD RNF111 RAB11FIP2 MT-ND4 ARHGEF10L ARIH1 STX1B DGKQ MCAT CDH2 COL6A3 BAHCC1 ADAMTSL1 CNOT12 GSPT1 SLC49A4 RPS18 SHISA4 UBC CALD1 GPSM1 ZC3H4 UHMK1 HGSNAT SEMA3C BANF1 TRMT44 RGS12 H6PD RNF185 OPA1 NOC2L POLR2D HNRNPDL MPRIP S1PR1 TMEM217 DBN1 ZNF646 RRAGC CDC50A GALM FKBP15 HMGN4 DISP2 UBE3B EIF5AL1 MAPK8IP3 SNX33 CLMP MGLL GLTP ZFP36L1 MRPL28 SLC16A3 MRAS VANGL1 AP3D1 FBXL20 WDR55 SCARA3 USP20 PRR14L AMOTL2 AMPD3 GM2A CTDSP2 TSPAN4 CIAO2A YWHAH ACVR1 DCP1A SMO PTTG1IP FMN2 NFATC4 EMILIN2 CMPK1 TUBB6 ZBTB21 WDR44 SERTAD2 MOCOS FAT1 DCBLD2 SNX27 PTPRG YBEY FBRSL1 NET1 BIRC5 MT-ND1 KIAA1671 TOM1L2 ITGBL1 HELZ2 ATF6 DOCK6 PAPSS1 SDHAF1 ATP8B2 TMEM158 RIN1 NELFB ACTR8 B3GLCT ABHD12 NBPF10 NID1 ZMAT3 TMTC1 FXYD5 COX6C STING1 IL7R ATOH8 ALCAM PIGH WWP2 GLG1 ESPNL MEN1 FOXE1 RRBP1 MYLK MYADM ZNF549 PPM1G PSMB3 ZNF414 NISCH SIX1 REXO1 CALM1 RBBP4 CTSB PDLIM2 COPS3 GOLGA8B ARSA ETAA1 MXRA5 TENM2 SLC30A9 CCDC92 CYP20A1 SUPT16H DENND1A RTCA EPHB4 QDPR PIP4K2B ATG4B MLXIP BICD1 RPS6KA2 PLXNB2 UBE2M ZZEF1 CANX CTBP1 MYO1C DUSP22 SPSB1 GNAS ANKH WDFY1 ARL10 BAZ1A CHCHD2 TUG1 MYBBP1A CUL5 NT5DC3 SLC19A1 TYW1B SRRM2 NFATC2IP ARSD WWC3 AKR1C1 COL12A1 RBL2 VCL FAM167A BORCS5 MXRA7 PLOD1 AKNA COQ8B GPRIN1 FAM20C CXCL12 SSC5D VOPP1 COL5A1 ORC2 PSMD13 AP1S1 TOR1AIP2 LANCL2 HSPB7 PNMA8A MFHAS1 NBPF15 THRAP3 MED22 POLR1A PCYOX1 RECK COL16A1 IGF2BP3 LAMC2 LOXL1 C11orf24 RALBP1 DLC1 ANXA6 STK10 GCN1 EREG JAGN1 ADAMTS2 PARP1 NCS1 UQCRHL STX1A ISYNA1 TPMT EXOG PSMD3 UBL4A GEMIN5 COL8A2 ZFAND5 HMGN2 CIRBP LHPP TPCN2 NIBAN2 INPP5B NAIF1 PFKL ADRM1 MACF1 GXYLT2 ENAH PDZD8 HNRNPA1L3 RREB1 FSTL1 TBC1D2B EFR3A NPTX2 AXIN1 DHCR7 COLEC12 PHYKPL TRAK1 ZNF469 MAP3K7 DHX37 ITGB1 PPP3CA PRELID3B DR1 ARL3 ATP10A SLC35C1 RNF150 PKD1 COL11A1 PLXNA1 FGFR3 HEG1 ADARB1 NOTCH3 CD320 SBF1 DDA1 PLEKHG2 OAF ANKS6 EXT1 HMGCL ENC1 MAP3K4 CDYL RNF168 SERPINF1 LEPROTL1 FGF5 ANKRD27 PRKAB2 HSPA5 SLC22A31 CAP1 STOML2 PARVA TPST2 ACAN ESPL1 COPA SERPINE2 UBALD1 SEC31A CORO1C EHD1 MIB2 PRR14 DES NUP58 ZMYND11 SAMD11 ARSB KDM8 FRAS1 ACTB ACTR1B LAMC1 GTF2H2C CLPTM1 NCOR2 CDC42EP4 PSMA8 MRTO4 HSPG2 ZNF407 EIF1AD ALDH1B1 PITPNM1 LATS2 COPRS LDLR INSR ANKRD18B SMYD4 SPON2 NT5E HLA-B RAB2B SCARB2 AOX1 TLE3 TBC1D4 RAB6B PIEZO1 UFSP2 TAF3 TDP2 SYNJ2 RASA3 MET POLR2J RECQL5 MYO1B ACOT9 CACTIN COPZ2 SEC13 PEX26 LPIN2 IL11 MICB CYP27C1 SRC TSC1 DMTF1 HLA-C ZNG1A KPNB1 WRNIP1 CREB3L2 NAA40 ZBTB42 HRH1 POFUT2 ZNF24 PRRC2B DDRGK1 GPBP1 CCDC57 SRP14 EVI5L ALG1L2 AP2S1 LPCAT1 NCKAP1 TNRC18 DDX41 XXYLT1 MRC2 PLD3 GOLGA1 POP5 ETS2 SART3 STEAP3 TMTC4 ARHGAP31 IDS EEF2K UBE2G2 TOR3A EIF2B1 KHSRP ATP11A ZNF319 DIP2B UBAP2 MAPKAP1 ATPSCKMT ACAP3 GOSR1 PPP1R14B SHC3 CD44 B4GALNT4 SURF6 GOLGA3 ATP9A ECHS1 WDR4 GIGYF1 HNRNPM NFKBIZ MTOR EIF4G1 STYXL1 RBM3 TACC1 TMEM70 ZDHHC9 CCN2 SERPINE1 NMT1 LMNA AMZ1 ZWINT PLXNB3 ZKSCAN1 TIGD5 POMT1 TMOD3 NDUFS8 CEP89 TMED5 NCOA3 ZDHHC7 RPS6KC1 NUCB1 VPS41 ENG C11orf68 TANC1 FLT1 TRUB1 KDM1B AGRN GBE1 HACD2 LMF2 LYPLA2 TRAF3 ARRDC4 PIH1D1 MASP1 SELENOO RBMS2 BRD2 IL17RA TMEM44 MAST3 SPRED1 UPRT ACOX1 ADAMTS1 MT-ND5 FAM43A CBARP MAML1 NFE2L1 ARID3A PYGB ITPK1 ZNF609 FGFR1 SLC16A5 CCDC6 DUSP3 ACTR3 ADCY3 MTCH1 NDUFS4 LTBP1 MTIF2 ARHGAP22 MCM3AP HERC2 POGK BTN2A1 SLC6A17 TRNP1 MTCL1 MDN1 RAB11FIP5 PI16 UBE2H AGPAT2 KCNE4 CFH CDC34 CCDC88A DDR2 MROH1 TUSC1 UBE3C TRIM56 PDGFA ACSF3 PGP GBP2 C2orf69 CDCA7 EEF1D NTNG2 TJP1 SYNE1 ANKS1A SCAMP4 UQCRFS1 FYCO1 NID2 FBN2 HMGXB3 ADAMTS7 ARHGAP45 PTK2B RPN1 NCOA6 IRF7 YBX3 ARHGAP23 NEIL2 CIB1 CSPG4 CTR9 CCDC74B RPS9 AHNAK TRPC4AP COL1A1 GUK1 XPO4 RCC2 MT-ND3 ACOX3 SORBS3 BCKDHB CHMP3 NUMBL ADA2 USP53 SLC20A2 DVL1 ERC1 ABHD2 BTBD3 MAMSTR NUP85 C21orf58 HIVEP3 LRP1 WTIP ANKRD11 SUPT5H LRRC14 IRX3 PTGS1 GINS1 EIF2S3 ULK1 IQGAP3 ABHD17A POLR2B EEF2KMT TNK2 GAL3ST4 MAN1B1 MSH3
Column: Table_8.xlsx-Dataset_S4A-Heterokaryotypic_twins
Caption: by 201 to 500 eSNVs, and 0,01% (n = 1.1) exhibited >500 eSNVs ( **Dataset S4A and S4B**)  Summary of the average distribution of eSNVs per gene in the entire set of biosamples and heterogeneity scores across genes. (A) Summary of informative of eSNVs, (B) Summary of eSNVs by ASE profile. Ranking of genes by ASE heterogeneity/homogeneity scores in either heterokaryotypic (C) and homokaryotypic (D) twins  Click here for additional data file

Genes (1578): AXIN2 UBAC2 PRDM10 SLC25A17 B4GALT6 RPS16 IDS RPS25 RNLS TNNT1 COX6C CACNA2D3 LRRC14 CNTN1 NPDC1 VCL TBC1D22B CNN2 AVL9 SYDE2 EXT1 ZIC3 CHST6 COIL PLXDC2 SERPINB9 HSPG2 RIPK1 C3orf38 RFX3 PPP1R9A PTGIS ZNF236 PHLDB2 MRPL42 PCNT SEC23B ANKRD10 STRADB BTD TUBGCP2 PTPRF SORCS1 FHL3 NDRG1 PEX2 THOC1 ZNF470 SELENOO SC5D DMAC1 VPS26B TNS3 SYDE1 MAN1A2 RNF150 PPL ZNF793 LARS1 PRDX3 CDK10 HNRNPH1 GRIK5 FICD FER VIPAS39 PRELID2 BGN NKX1-2 ARPP19 ARHGAP45 R3HCC1 ARHGAP39 MEST SAMD4A PCM1 PUDP SGSH ARVCF SOX8 NUAK1 TPMT CENPA PCCB EIF4B PANK1 TRIM24 AHCYL2 SEC22A MCCC2 GALNT5 C21orf58 SMU1 CDC5L SPON2 BPTF CPTP DZANK1 BRINP1 TSNARE1 MTCH1 TMX1 NAPEPLD SLC25A28 USP48 AGPAT4 MCM7 WWOX SLK CTC1 KANSL1L CCDC74B TSPAN7 NEIL2 TRIM36 TSPAN33 RPL27 CCNB1IP1 WWP2 TRDMT1 GPR173 ZNF354B TMEM132B GDAP2 PTGFRN CCDC138 AFG3L2 PALD1 CDK12 MAPK1IP1L IFRD1 NES CYC1 UCK2 SAYSD1 USP20 ENAH COL5A3 MAPK11 KDM3B NET1 CKAP2L SHCBP1 ANKRD28 TMED9 ZNF250 ZFP82 SS18 CACHD1 MGA ZNF221 ZNF117 C3orf52 CNOT6L FAM227B PRIMPOL PEG10 SENP1 HCN4 BEND7 SNX7 SPATA33 ZNF738 DCUN1D1 GPCPD1 SETD9 L1TD1 PDGFRA HMGN1 PCYT1B CUEDC1 VEZT ZFP36L1 SHC2 MPP2 NLK POLQ VRK2 CCDC57 FANCF RAB11FIP1 FMN2 VOPP1 MTBP MRPS9 MCM3AP ASAP3 UBAP2L PPP6R2 CDC16 KBTBD11 REST ISG20L2 DAG1 CTSC GPR153 SACK1H N4BP3 NANOGP8 MARK2 PIGL PHF14 SVOPL KRABD3 CNTNAP3 RRP1B PEX26 ARID3B PLCB3 AMH RBM43 HNRNPF ZNF215 TEP1 ALMS1 SLC25A25 SEC63 RXRB KLC1 ATP5PB LRP2 CALB2 MORC4 RALBP1 LAMP1 PTH1R BRWD3 CDH2 MTHFSD PRTG UQCRC2 LIMA1 EIF1AD MFF AP1B1 NKAIN1 ZNF586 CDC50A LATS2 RHOF CHGB RPL12 PLK2 SPOCK2 TRIM56 DIP2B SLC25A37 NEK2 AKNA SUPT7L ITPK1 ZNF311 RBM28 EPHA7 PGAP6 ADAR STAP2 WDR25 LSM5 AIMP2 PHF21B ADARB1 POFUT2 C2CD2 USP24 LPIN1 EPHB4 CCDC174 ERVH48-1 FZD6 CTDP1 DRAXIN MMACHC HLA-B AURKAIP1 SLC7A6OS UBALD1 ANAPC16 ACOT13 SKA3 ZNF708 FAM149A ANKRD11 FTO EPHB3 NIN PREX1 AEN FXYD5 EEPD1 MATK CAP1 MED10 ZNF155 ZNF814 TRIM65 NCAPG IRAK4 POLR3F ZNF624 COL27A1 TBCCD1 DUSP3 EIF5AL1 STRIP2 RBBP4 SPCS3 TP53I11 SEC14L1 CUX1 PIAS4 RASSF2 SIPA1L2 RAB3GAP2 GLB1 CHPF C2CD4C PLXNB2 LIN9 MAP1LC3B2 WSCD1 MOB3B BAIAP2L1 HSPH1 ETF1 MEAF6 GLG1 HNRNPL FHDC1 TRIM71 CMC2 ROR2 LIMK2 CNTNAP2 ENO3 ITM2A IL17RA MAP2K7 HSD17B11 CDK5RAP1 DZIP3 MTARC1 HACD2 SPIN3 FRAT2 SLC16A5 ZNF639 AFF1 PIEZO2 SLC36A4 GOLGA8A PDGFRL SUGT1 NOL9 SCAF11 RBBP5 SLC38A9 MAP3K2 SYNJ2 CNMD UBN2 ESYT2 TYSND1 JUP SPATA2L OGA ANKH GAA ZNF283 FANCB PTPRS PTPN23 GOT2 ABCB8 PSTK CDV3 ZFYVE16 BPNT1 USP1 STX2 ZNF717 HERC2 TCF7L2 METTL8 AQR SAMD1 ANKLE1 CLDN3 RUNDC1 BCL2L14 RBM19 FN1 NLRP2 SRPX2 IREB2 DMKN STK32C EIF3G ANKLE2 NRDE2 EGLN3 ZSCAN21 TRAF3 MRC2 AKAP12 DUSP7 PTTG1IP ABCD4 MCC SNRPE GPBP1 FCF1 ACACB VENTX XKR6 SPINK5 SEMA3E MED28 MAP3K8 GPD2 ASPNAT CIRBP PIGA CXCL16 PPM1H EIF2S3 UBN1 PPP4R3B DNAJC21 ASB1 CDHR1 CDC34 IL17RD SMC3 IRF7 ACTR1B PIK3C3 MTA1 GRHPR CLSPN RAN CDC37L1 SNX30 TTC9 ZFYVE27 BRCA2 RAB8B PLEKHG2 COL11A1 NFATC1 SDCCAG8 NAIF1 ITGB1 MIS18A METTL2A RTN4 TAF1B PLCG2 UQCRFS1 ACP2 MASTL ADAMTS13 NAV2 RRBP1 POPDC1 BTBD3 ADCY9 GPRC5C MEN1 DOCK1 TMEM192 PARD3 LIG3 IMP3 FAT4 GTF2H3 ODR4 CEP250 UGP2 CHST3 SRD5A1 AIP CYP20A1 MX1 LDHA EFNB1 CCSER1 TIAM2 AGFG1 DPP10 GNAS YES1 CDK5RAP2 EEF1D HMGA2 RCBTB1 AK3 SLC29A3 PDHB HNRNPDL MPI ANKRD18B E2F3 LGR4 TENM4 TCERG1 ABAT CRBN ZGPAT CCAR1 GMPS ZNF681 MEF2D PIEZO1 MSANTD4 HMGB1 ALDH1B1 TAOK1 CRB2 PGAP1 IRS4 ITPRID2 MAPRE2 ATP9A E2F2 KICS2 ADAM12 CD46 KPNB1 POLI N4BP2L2 COPS3 WIPF3 PFDN6 LRCH1 POLR2E DR1 SETDB2 CHRNE SREBF1 MCM10 EHD3 FUOM FBXO27 TAF4 FAAP20 PTPA LARP4 SLC35F2 TMUB1 GABRB3 ITPR3 NSDHL ITGA11 SLC4A8 CDT1 STOM SUPT16H SH3PXD2A GRK2 CFAP210 SLC35E3 ZBTB42 COL6A1 UNC93A GM2A TRABD TOMM20 RGS9 SELENOK NDUFAF4 ZBTB46 TYW1B PGGT1B TMEM154 FLT1 ABHD17A MDN1 FARP1 MKI67 WRAP73 H2AC6 OXA1L METTL22 SH3RF1 SLIRP DICER1 KANK3 ORAI2 NINJ1 DDR2 AFMID NINL ZNF391 TTF2 WWC3 BNC2 KIAA0232 ZCCHC14 HID1 AGER KITLG ZNF853 FN3K MYH10 DTWD2 CENPC SCARF1 CGNL1 LEMD2 ZMYND11 TMEM178B MDM4 MRPL28 TERF1 CDC42EP3 UBE3C THEM4 ATP9B MAP1B MAGOHB ISYNA1 CACNA1H KANK2 RAPGEF1 RPL37 SPDL1 SUPT20H PTPN4 PDE3B CMPK1 KIAA1217 HES3 ZNF76 CBR4 UTP18 ATP11A DIPK1B NCBP2 POP5 ZNF414 WAPL PPP1R3B ANKDD1A NIPA1 PLEKHA2 GTPBP4 B4GALT4 FUS NUP205 AKAP13 TPT1 ENHO ARHGAP44 RBM47 ZNF79 MECP2 PTPRJ CYB5D2 ASTE1 WDR72 SLC35C1 KIF20B TMEM177 MRPS5 ARMC1 GPRIN2 SLC22A15 ZC3H6 NUP85 TMEM25 RHBDD2 UBR2 FLNC MXRA5 DLK1 JARID2 GRSF1 PSIP1 EPB41L5 SPRED1 C1orf226 RBPJ MAPKAPK5 EFEMP2 C18orf54 CDCP1 PAIP1 GEMIN5 ARHGEF40 ASB6 PCLO MRPS7 XPR1 SEC22B H1-2 DSCC1 POU2F1 CNOT4 PCBD1 COL4A2 YPEL1 MGRN1 NPAS1 MATR3 ABCC4 SSC5D OLFM1 ZNF594 SLC38A7 KHNYN MRPS21 RCAN3 PSMD13 TSPAN4 TSSC4 POT1 SF3A1 DEGS1 KIFAP3 AMZ1 RNF182 SLC66A2 SLC9B2 MGLL CIAO2A ACTR2 ADAMTS7 ZFP30 PFKL DSTYK TIMM8B SORL1 SRSF10 UBXN7 ZNF761 MAPK12 PMM2 SNX5 RPL23 SERBP1 INTS11 VWA5A MPDU1 GRIPAP1 TMEM170B ARMC7 YJU2B RPS6KA1 TNFRSF1B SMIM10L1 HELZ2 RBM26 ZNF33B MTUS1 POMT1 ZC3H4 SLC4A11 PDLIM5 RAP1GAP TMED3 LRRC56 YTHDC2 PKP2 KSR1 HIP1R ERAL1 DOK5 EIF5A EIF2AK4 RCL1 RPL7A GAREM1 KBTBD2 PSMF1 KLHL42 EOGT ZNF623 JUN MMADHC SLC35G1 WDR4 DEF8 ARPC2 XRCC2 CBLN1 DLG5 NFKB2 FAAP24 GLS TAF5 MAP3K1 ZNF319 HELLS LYRM4 HEMK2 PRMT2IP SLC25A23 KIAA0930 DPYSL2 MAPK13 ANKRD33B MAGI2 MSX2 SALL2 EIF4G1 ATP5MC3 DNAH11 MTHFR ZSCAN12 ATP2A3 SLC9A1 PATJ SF3B3 TET1 TMEM182 ANGEL1 RPS6KA2 DGKQ RXRA UQCRHL ZNF805 ATR ZBTB5 TRIM33 TMUB2 CLCN4 WDR11 ABCA2 KCNJ11 ARSG ZNF641 LRRTM4 TMEM143 RIMKLB CREG1 TRAK1 ATP6V1E2 MRE11 ZNF41 COL26A1 ATXN7L3B USF3 LZIC MAMSTR DDHD1 CDCA5 IQSEC1 CENPE FDFT1 MANBA S100A14 SCNN1A LSM8 ARHGAP32 FAM78A BMPR1A FRMD4B ARHGAP28 RCC2 LIN28A CAND2 PLBD1 LANCL2 FASTK C10orf88 EXOC4 ZNF14 ADGRB1 HTR2C TASOR2 VTI1A GLI2 SRSF7 RIT1 KMT2E SF3A3 SDK2 CEP295 LRRC3 TTL CDK13 ENTREP2 KLHL3 RPS18 ARHGEF16 GAB1 LMF2 RNF14 ETAA1 TOR1B GCN1 ERN1 IGDCC3 TMED2 ABCA7 ARMC9 LRRC47 DTX2 MYBBP1A ACTB STON2 NUCB1 DPYSL4 BARD1 ACADSB SLC38A1 NCAPD2 CACNG8 MTCL1 DAAM1 ZNF507 NEK9 MTNAP1 ASMTL ANKRD16 IVD SEMA5B NT5E CDC7 SAMD12 TTC7B F3 FUT9 AHRR PRP4K PTPRZ1 CRMP1 FUBP1 MRPS27 RPL9 OBSL1 IGSF1 PLEKHM3 GCAT ZBTB49 KIAA0753 ZDBF2 DPPA4 SDCBP2 FBN3 RET PNMA8A CRY1 AGL NPTXR PARP9 COX10 DCLK1 CEP55 SMO WDR91 RAD1 DNMT3B ARHGEF10L LY6E ARHGEF5 GPAM LAPTM4B CNTLN VPS9D1 MEGF10 USP44 RPL11 CXADR PSMA7 CCNA2 DHTKD1 COL13A1 ICE2 ZNF107 TK1 SUPT5H KIF14 MSL2 KHDC4 FSCN1 SLC26A2 CLDN4 FAM193B DENND1A F2RL1 TUG1 NLGN4X KIF21B EHD1 CST3 SYT11 TEX264 NEDD4 RAB10 PDXK PSG5 KIF26A KCNT2 LIN28B ZNF852 PIKFYVE PTRH2 BCR RSL1D1 APBB3 FAM20C PBX1 ATG4B COX5A FAM241B CBARP PIP5K1A ZNF714 SCARA3 GTPBP6 RESF1 MMAB SETD1B PDCD2 DNAJC10 DOK4 PRDM15 CCDC137 CEP89 RGMA RUFY3 ZNF74 SLC25A5 MAML2 EIF4EBP2 ZNF646 EDNRB GPR37 LBR KIF5A PODXL IKZF2 ZNF418 FBN2 FYCO1 TM7SF2 SELENON MORF4L2 ZFAT TBC1D28 CAMTA1 RAB38 KIF7 LEMD1 MARK3 SEMA6C GEMIN6 RINL SPDYE6 ENTPD5 MMUT BLCAP ZNF813 AP2A2 TENM3 PAPOLG ADCK5 TGOLN2 DCAF16 NBEAL1 DEPDC1 NDEL1 CAPN2 RFX7 MRPL50 PLEKHA6 HPS4 NVL ZNF517 PPARD SUCLG2 EEF1A2 RBBP7 XPOT PISD H3-3B SPTLC1 ANK3 YKT6 RPSA UFD1 TRIOBP MINDY1 ZNF519 SEMA4D ZNRF3 ZNF333 NYAP1 ERCC6 YWHAZ DDX50 SGO2 SLC29A4 TRPC4AP CBX6 TMEM179 GAR1 SHANK3 ECHDC3 PCDH1 NT5DC3 CYBA PRDX5 SLC37A1 DHX36 RPAP1 SRPK1 ACAP2 BRD3 SLC27A5 CAV2 LINGO1 CRK AMBRA1 CRIPTO3 TMEM41B LMNTD2 AP1S2 FGD5 TUBA1C ASNSD1 YTHDC1 ATAD3A MRPL32 MOB2 GOLGA8B YME1L1 EREG TPST2 EFCAB10 AP5M1 XRCC1 SH3BP2 FBXL13 KAT8 NEMF CDH23 CCR3 SLC4A7 ETS1 KBTBD6 PSME3IP1 PNPLA2 SPRY4 DOCK4 ZNF77 RTL8B ZNF718 DNAJB6 NUB1 NID2 CACTIN RCOR2 NACC1 SMG7 ARHGAP1 UBXN8 RUFY2 TRAPPC8 AURKB UCK1 RAPGEF5 TTF1 FLYWCH1 IFT54 KNL1 TGFA EPS15L1 MYEF2 KIAA2013 GMEB2 CANX ZSCAN5A EFNB3 TBPL1 SAMD4B GRB10 SARDH PRDM5 RPLP1 ZNF707 HGSNAT SHPRH SETD4 MCUR1 PDZD8 GGA2 CPS1 PGF DBT LRATD2 DCPS ACSL3 CDK14 IRGQ ZXDC UHRF1 CTSB ITPA FABP3 C1orf52 FKBP2 NHSL2 ABRACL KLF12 ACOT9 RPL39L KDM5B ARL10 MAST3 PEX13 RGS12 NBPF1 EEF2K SPTAN1 SNX27 FGFR2 GALNT17 LMNB1 MIOS DHCR7 CABLES2 TCF12 CNTRL PLAAT3 ZNHIT6 TTYH3 NAT10 NR3C1 MAGI3 ARK2N MRPS33 SYNE2 CEP85L ANKS1A SLC25A36 NAP1L1 CDK6 UBR5 RRAGC PLS1 STAT6 SSX2IP LEF1 ZNF862 RALB SLC25A43 LRP4 ATXN2 EARS2 ULK3 KIFC2 GPN2 EPHA1 SLC1A6 TIMCC RPH3AL XYLB SRRM2 RYBP WWTR1 CDK1 IRAK1 PCOLCE ATCAY ZFTRAF1 DISC1 E2F7 COL1A1 ARID3A WDR18 LAMA5 SMARCA5 C11orf68 ZNF397 EMSY ZBED11 B3GLCT MYO1C MED29 FGFR1 ZBTB7A IQGAP3 BCOR RNF40 POLR2A ST14 PAK3 AP1M1 KLHL23 FAM107B SNX1 RNF167 APPL2 TMC7 FAM3C PARP2 HLA-G INO80E COL1A2 QDPR SHANK1 TXNDC12 TVP23B RAB17 CBX7 WRNIP1 CHCHD10 USP28 WDR47 SART3 ADAMTS15 NEFL AGFG2 LTBP1 RACGAP1 BMP7 POU6F2 SURF6 FAM117B QRICH1 KCNC4 RAD51AP1 ADGRL3 PMEL TLCD3B ZNF629 PYCR1 IRX3 MAP7 LAMC3 MLIP KIFC1 SYT13 HERPUD2 TTC21B AGPAT5 HSPA12A WFS1 GIGYF1 TULP4 PRRC2A USO1 MEAK7 OGDH SSC4D FLVCR1 ZNF235 PTCD3 UPF1 TRAPPC9 NANOG SAV1 PLCXD1 CLIP1 PPP5C KIF3C HNRNPA3 TECPR1 REL USP37 RNF41 IGHMBP2 HTT ZNF407 UGGT1 PTER LMBR1 HIRA CCDC6 FCHO1 LMO4 TSPAN6 TJP3 MRFAP1 DZIP1L CEP164 BICD1 FAM217B SLC16A9 RABGGTB SEPTIN3 CENPF KIF11 ARMC10 NANP MAOA MCAT MB21D2 UBE2G2 WDFY1 SERPINF1 SOBP RPRD2 SLC4A3 GBF1 MPHOSPH9 PPP1R26 TSPO GFM1 SLC9A7 METTL27 NRARP PPP2R3B SMARCA4 VPS8 IGF2R PCDH11X SREK1 ZNF425 CNKSR3 TPBG BUB1B TOR2A IMMP1L HDIP1 CENPU GSDMD EIF2B1 MPP1 CIBAR1 PLEKHA5 HIF3A HSP90AA1 FAT1 H2AC25 GAL3ST4 KDM5A TNNC2 PPA2 BTRC AP4B1 AAK1 ZNF138 MFSD6 CXCL12 RBM15B ZFAND6 B4GALNT3 SEMA3C ZNF696 VRK1 BCKDHB BAG3 ZFAND5 FRAS1 CAND1 PFAS IL6ST ANKMY2 ZNF26 RAP1GAP2 NUP50 PLEKHA1 INF2 SBF1 PUS10 VPS35 TTC3 KANTR KPNA1 CCNL2 PARVA LARP1B PRKG1 LSM14B CDKAL1 ZSWIM6 AUTS2 PPP1R12B TXNRD2 RPS24 CHD2 BOD1L1 PDK3 NFRKB ING5 HROB SPG7 USP49 ZNF83 ZFAND2A RTTN TSC1 AGRN WDHD1 ANKRA2 NTN1 PDXDC1 GSTO1 METTL2B DBR1 SRSF6 KIAA1671 NUF2 MIA3 ATRNL1 TRIM68 GPRIN1 ZNF207 SDHAF3 DES C4orf46 DNAJA4 STOX1 LZTS2 SPPL2B PRKACB CADPS2 EDA2R SIRAL2 HEY2 MTRFR CELSR2 PRKX FRAT1 SLC39A13 NDUFV3 CAPN6 SEPTIN7 VANGL1 TDG CDCA8 TSPAN14 FEM1B DDX17 ZBTB3 NOC2L ORC2 GALC EHBP1L1 ZNF845 NDFIP1 ATPAF1 GAN MYBL2 MUC3A POLR2L ZNF675 CLDN6 GOLPH3L TRAPPC14 PIBF1 SON EEF2KMT FBH1 GALM TARBP1 CALM1 VASH2 ZBTB21 ADM2 CDCA2 MSI2 FANCC GINS1 TBKBP1 TMEM107 MXRA8 IRX1 IRF2 POLR2D LMBRD2 IGDCC4 ZNF256 BMF DENND10 CELSR1 SIN3B UBA2 AP3B1 FNBP1 CNIH3 AFG2A CTSK ESRP1
Column: Table_8.xlsx-Dataset_S4A-Unnamed_4

Genes (450): CHFR ALKBH5 ZBTB25 GOLT1B THRAP3 LENG8 LSP1 SEPTIN9 PAIP2B TCFL5 ZNF777 SEC22A GLB1 ALG10B ESPL1 CLIP2 HLA-DRB5 LNPK DUSP10 CD44 PTTG1IP TNFSF9 PIKFYVE SQSTM1 GPATCH2L ACSS1 RBCK1 SRP14 MROH5 ATG7 ANO6 RPL7L1 JAGN1 DNTTIP2 CTSZ TRAPPC12 DPP3 NDUFS1 RPS14 CBLB SRSF4 TFAP4 AMPD3 PRKCSH ARK2N PSME2 PDLIM1 FAABTP CBX6 GLRX3 GUCD1 MYL12B GRIPAP1 LIMS1 PDHB EEF2K FRG1 RRAGC H3-3B SCO1 XRRA1 PSAP FDPS POLR2E B4GALT4 CCND3 YES1 KAT7 GATC SLC9A7 KMT5A PSMD13 FUS DHX37 METTL16 CHD2 MYBBP1A TNFSF14 EFR3A CD274 PRRC2A GJC1 PLK4 SOCS7 ZNF646 CEP55 STAT6 HLA-G OGDHL RPS11 XIAP NOM1 PIEZO1 ING5 METTL8 ZNF512B C1orf115 RETREG3 RAD17 TACC3 IQGAP2 CD46 TOLLIP PDGFA NOD2 EIF2B1 CEP104 FBXO33 EPB41 CCL22 ANXA5 NUP210 ANO9 ZNF675 DBN1 BCAS4 HLA-A TNRC18 MYOM2 UGGT1 TOX4 ALPK1 PRMT2IP HFE SRGN ATG14 RASSF3 PRKAR2A DDX51 ZNF681 TMED5 ADA2 LILRB4 TRIM25 MS4A1 HLA-DQB2 ERO1B ZBTB7B YTHDC2 ZNF717 MT-ND4 HLA-B ZNF267 RNASEL ZWINT FCER2 POU2AF1 AKNA ZNF880 TIMM50 UBE2H HLA-DQA2 HLA-DQA1 ELOVL5 CRACR2A CCDC82 BCL2L13 DOCK11 GSDMD CPOX PSD4 KIAA2012 DDX11 TMEM185B BPNT1 CAP1 ALKBH3 GON4L ADAM8 CHST10 PLIN3 TMEM177 MRPL32 EPM2A MGLL SRRM2 MUL1 IKZF3 CBR4 AFF4 HERPUD1 SRP9 LTA LDLR TAPBP DRAM1 MAML1 ZNF138 RBBP4 DOK3 ECHS1 DNAJC10 AKIRIN2 SNX8 HMGA1 GRHPR CAPN2 ERAP1 GOLGA1 FNBP1 TASL FNDC3B SLC38A1 MT-CYB CCL4L2 PIM2 HLA-DRA ANKRD10 HNRNPK MGAT5 GPR157 RAB11FIP2 NKIRAS2 TFG GPKOW HLA-DQB1 HMGB1 C6orf89 RPN2 KDM4C BTN3A1 SLC25A29 USP38 RAPGEF1 TAPT1 TBC1D20 VAV2 NOP53 MIDEAS KCNN3 TTF1 TMEM154 HLA-DMB NUB1 LARP1B VOPP1 RPUSD4 PTBP1 SRSF10 ZDBF2 LCP1 MX1 FASN MFN1 SLC7A1 SWAP70 AARS1 BIRC5 PIP4K2A GNPTAB APOBEC3F DGKH GRB14 HJURP AKAP13 TMSB4X SH3BP2 GLRX5 HLA-F ARID3A SPTAN1 GNPDA2 SRSF8 C11orf58 ISG15 RAD18 HEATR1 VHL UBE2G2 CCDC6 TMPO SLAMF1 APOL6 HIPK1 CHTF18 CCHCR1 BEND3 PGPEP1 HLA-DOA PLEK AFF1 ERCC4 ACTR2 SLC19A1 SFMBT2 STOML2 MRPL18 HLA-DRB1 GPRC5C KDM5B UGT2B17 ZNF292 RNMT GLUL PDIA3 MYO1G RRM1 RPSA SPTLC2 LAT2 ABHD17B WDSUB1 FAM89A NELFB PCYOX1 ADK CORO1C LHFPL3 SGSH IRF4 LENG1 HNRNPDL ACSL1 PYCR1 STEEP1 RERE QNG1 BLTP3A PUM1 ARHGAP45 AP1S3 AP3M2 SLC35A5 ATG4B SERPINA1 HP1BP3 STRN HSP90AB1 PAFAH1B1 ASPSCR1 CCZ1B AEN CDK10 MSH3 MYH9 TVP23B ESF1 IQCB1 POU2F1 TEP1 CYBC1 SLC16A7 FAM120B HLA-C RSU1 LGALS8 DHCR7 SET ADAR CYB5B TOR1AIP1 KDM3B SLC25A37 ZNF160 SYNJ2 EDEM1 PEX26 HSPD1 PGGHG BTN3A2 B4GALT5 AP1B1 USP31 ISOC1 CGGBP1 HACD2 SPC24 METTL2B RFX3 SDHAF4 HERC5 CSF1 COX4I1 PALD1 CD226 HS1BP3 TMEM131 USO1 LILRA2 NOA1 MAP1LC3B2 RNF6 CTU2 RNPEPL1 LSS DLST PTPN4 CDC123 RRBP1 MOB1B CFAP97 BCL2 GLS INTS2 PSME3IP1 UHRF1 MAPK8IP3 PSAT1 INTS4 EXOSC8 EIF3F KLK1 TTLL4 PPIL2 KIAA0753 DOCK8 ITPK1 ENDOD1 MOB2 RASSF6 UPP1 ZNF738 CERS4 BAG6 DOT1L CDK6 SVIP MRPL45 HDGF PTK2B ARMC9 LSM8 DCP1A CNBP GSDMB ITGB2 RBM23 IFT46 CHI3L1 VPS41 TNFRSF14 KHNYN CRKL KDSR PTPN22 ARL5B CDIP1 EARS2 CYBRD1 UNKL CNPPD1 MEF2A EP300 ZNF101 ORC2 HMGCS1 CCDC137 SARAF BDP1 ADRM1
Column: Table_8.xlsx-Dataset_S4A-Homokaryotypic_twins_pair_1

Genes (755): POLR2J ATE1 TASOR2 CENPQ KMT5A HLA-DQA1 VPS13D CHMP1A FAAP20 CORO1B USP30 RABGAP1 TMEM192 PIP5K1A HMGN1 GOLGA3 FBXW2 RAP2A FDXR SERPINB10 TMUB1 LNPK EIF2B1 PIAS4 NUTM2D GTF2H2 PIH1D1 PIGT PITPNM1 BST2 RAB11FIP2 MYH9 HMGA1 HP1BP3 RPSA WDR7 PRKRIP1 ITPA TMEM259 EEF1A1 NCAPG INPP1 CIAO2A GLB1 UBE3B CD226 ANO9 NADK TMEM147 ASB7 ANKLE2 TMEM131 CEP164 BCL7A PURB SUSD6 ANKRD17 PLEKHA1 TMCC2 ZNF207 ZNF195 AGPAT2 ANKRD10 IQGAP3 PRXL2A SFT2D1 RPS11 EHD1 CDC50A AQR CENPC CSTF1 H6PD VAC14 ZNF215 SETD1B CYC1 RPL27 PAM HTATIP2 DUS1L BTBD9 ESCO2 CLUH HDGF HECTD3 TTC5 DNAJC15 ASB2 EVI5 CD2BP2 SLC20A2 PIKFYVE CLIP2 DPAGT1 ZNF256 CDV3 MT-CO1 MICB TMEM268 PTER CSRP1 CCT6A HLA-A ZYG11A FAM107B MTRR MANBAL ZNF138 SON NICOL1 MBTPS1 BEST1 CBR4 RIF1 SNX25 CEP192 PSTK ZNF717 ADAM19 ABHD6 DKC1 KANSL1 GSTZ1 STK24 XIAP CFDP1 PTPN22 SSX2IP UBL4A ACO2 DDX6 MRPS27 KIAA0586 PHKB SLC17A9 H2AZ2 TNFRSF10D PIP4K2A NDUFAF6 NOP9 LEMD2 RBP5 SPG7 SLFN5 KIAA2012 CCND3 GRSF1 SCRIB HYCC2 GGA3 P2RY10 SFI1 VPS28 HLA-DQA2 MARCHF2 HCAR3 C9orf85 HLA-G CIITA TAF12 GNB2 BRICD5 RNF168 CYP20A1 BCKDHB SNRNP48 THAP7 NSMAF LMO7 ZNF800 RPUSD4 ITSN2 ABTB2 GNPDA2 CCL22 PTP4A3 PRKCD SKIC2 GPATCH4 YTHDC2 C3orf52 EEF1D ZNF70 TMC8 PGGT1B TCHP HIRA JAGN1 HLA-DRB5 PYCR1 TXN MR1 CCDC167 PROSER1 PRKAR2A CST3 HMX3 HNRNPK NOL9 SNX1 ZNF850 UBR1 MIOS TPM4 TMED8 FCHO1 PDXDC1 SMU1 RERE POLQ SLC25A29 TUBA1C NISCH MUTYH SLC35G2 IKZF3 NDUFB7 VDR KDM2A DBR1 ALDH16A1 PTTG1IP CHI3L2 SMAD3 SET NUDT8 NQO2 DOK2 SH3TC1 AAK1 MYO9B ZNF584 LY6E RAB11FIP1 BCAS4 KIAA0040 SUGP2 NEK9 MCOLN2 TRIM56 LNPEP SEPTIN6 WDR11 PPA2 TNFRSF10B CD46 HFE PROB1 CCSER1 KDM4C UBAP2L FRMD4A MYH11 NFKB1 ESPL1 UGDH WNK1 CDC42EP3 XXYLT1 INPP5B KNL1 SPPL2B MINDY1 FCGR2B ANO6 TAF3 GBF1 STEEP1 MRPS21 N4BP2 ZC3H7B EIF2S3 MAPKAP1 RPL10A ZNF117 AGRN AICDA THEMIS2 PFKL MCUR1 CTSC PBXIP1 DBF4B MMACHC SYNGR2 MEAK7 RHOBTB3 CCDC6 RBM38 SVIP MROH1 TCIRG1 IFIH1 FHOD3 CYTIP ANKRD11 LY86 DGKD YIPF1 ELMOD2 NDUFA10 TEPSIN SLC25A5 HNRNPM SMIM10L1 TMEM216 COX4I1 DHCR7 TBC1D20 COLGALT1 MRPL10 DDX18 MLST8 MPHOSPH6 NDUFV3 FASTKD4 TMEM120B TNIK MON1B UBE2H CMIP INPP5D ARMC9 IQCB1 ATPAF1 GAR1 EIPR1 ATG4B WDR4 ENSA SLC35F5 CCDC71 ARID3A CEP44 GPR157 ILF3 SNAPC5 DMWD ZBTB25 PPP1R14B MED13L STS FNBP4 RBM33 PDLIM1 ASMTL ZNF83 HLA-DRB1 CENPA PPIA RASSF1 MARCHF7 ELP2 XPO1 PTCD3 ATAD3A ANXA11 NOM1 PMPCA CERS4 LRRC20 ZMAT3 HLA-DQB1 SELENOO USP5 PKM EIF5 ARPP19 ANKDD1A GNS TMEM167A RPL35 ZFP90 ABLIM1 SLC12A9 TAF1C TOB1 POLR3F HYOU1 DPP7 MCM3AP SLC25A36 ZNF814 FLOT2 RBM26 RIPK1 SAP30BP TNFRSF19 SLC7A1 RNF126 ZNF708 CEP131 GUCD1 XYLT1 STK10 NUCKS1 GIGYF1 SNX19 YWHAQ DDX11 CRY1 TFDP2 VARS2 TGOLN2 LPCAT1 MAP7D3 APBB1IP NCOR2 MED28 CD70 MROH5 RANBP9 GGCX XRCC2 CDC42SE1 SH3BP2 NEDD1 TCAIM SYNE3 IL40 DDX56 MAPK8IP3 VPS53 LRPAP1 UBE2O NOP53 MCUB PPIG TMCC1 CHPF IL17RB AKAP17A FHL3 SASH3 IRF4 CCT7 HERPUD1 WDR20 ME1 PTK2B RDH13 GAA DGLUCY HLA-DQB2 KLK1 TLE5 ACIN1 CEND1 TP73 POU2F1 TMEM25 POGK ZNF431 FAM78A USP20 VAMP8 RASSF3 PLD3 ZRSR2 NUP210 SIDT2 EIF2AK4 PARP2 OTUD4 GOLPH3L VHL SLC16A13 BUB1B CPNE7 GNPDA1 DOK3 TTL TBC1D4 VPS13A DDOST HAAO KANTR EBI3 CNOT6L LGMN STOML2 ELF1 RPAIN PDHA1 GLRX5 HLA-DOA MAP3K8 NOMO1 RNMT SKA1 PLCB2 MEGF8 BCL2L10 WAPL ZNF318 CIRBP SNX30 ARL10 ZNF267 IFI35 CLHC1 ENDOD1 TFEB HMGXB4 ATP5MC3 GCN1 KHNYN LDHA KLHL3 FNBP1 HNRNPA3 PTPA MAST2 MPC1 PUF60 FNDC3B MT-CYB NIN CHST11 TNFSF10 SMARCA5 UBE2I PCNX4 NIBAN3 HAPSTR1 PPIE VPS8 HK2 RNF144A HLA-B PLIN2 MRE11 DDX1 PTPN23 CLPX PDIA6 MOAP1 POU2AF1 PCNP EML4 DLGAP4 PRRC2B SCARF1 MPDU1 ATG16L1 CASP4 TMEM156 USO1 SEC14L1 CCNT2 DENND10 GCNT1 CD53 NFKB2 APC2 ZC3H12D HEG1 GOLGA8A MIER2 NOC2L RPL21 GSTM4 DDX39A OXA1L C4orf33 UXS1 MEN1 SIN3B VKORC1L1 MYO1C CCDC106 ITPK1 CAP1 KATNAL1 PAFAH1B2 GTF2I DENND4C LARP4 AP1S3 PAX5 MYO18A GPATCH11 NAPEPLD BRD3OS PARP15 MTA1 TMUB2 LRRC56 ST6GALNAC4 SLFN12 STX8 ZCCHC7 QNG1 USP19 RHBDD2 RPS18 TWSG1 BCAT1 CREG1 DNAJB6 MAT2A PKHD1L1 MAP4K3 RBM3 INCENP SPMIP4 ATG16L2 CBX5 STAT1 USP49 RMND5A SLC35H1 CLIC4 CCDC88B KIF14 EIF4E2 LPXN TTLL4 C1RL APOL6 USP6 EIF3E ZNF518B ZNF407 RIOX2 WDR59 SLC44A1 TRAF5 LSS NPRL3 PSME3IP1 CTSB NAXD CKAP2 VASP ARHGEF3 SORL1 UNC45B UBL3 SLC35B4 MRPL45 SDR39U1 USP48 NMT1 TRMT13 UGGT2 MYEF2 USP24 PUS1 TMEM41B AKAP13 PASK LAMP1 SRRM2 PGAM5 SLC16A7 SAAL1 SDE2 OGFOD3 CCDC120 CRY2 SOAT1 GATAD2A NECAP2 LRRC27 COL4A2 ANXA6 STT3A ALOX5 CASP7 ASTN2 NUP205 PARP14 RBM15B EDA2R SEC63 HMGB1 STK17B CHCHD10 MRTO4 SRPRA ADAM8 CSRNP1 FCGR2C PWP1 GRAMD1B TMCC3 POLR2A AHRR HACD2 PSMB6 FYCO1 CHCHD5 ZC3HAV1 E2F7 NAA30 MIS12 C1QL3 ZBED4 OSGEP SLC6A6 ZNF331 CD40 GGNBP2 HGSNAT PARVB SLC38A10 NASP HSPD1 PHLDA3 RCBTB1 GTF3A EFR3A HMGCS1 RTCA CKAP2L ZFTRAF1 SPAG1 CTSZ RREB1 D2HGDH CAPRIN1 ZNF91 ITPR3 ZNF84 SLC12A7 DHTKD1 IFITM2 WRAP73 SNRNP35 TMEM222 DMTF1 STX2 POLR3H HLA-DMB SF3A2 ARSA STK32C RHOA CLEC17A PIEZO1 BTNL9 SPPL3 MRPL39 ARHGEF12 SPATC1L KSR1 SBF1 TMEM218 ERCC6L2 EPB41 NEK6 GPD2 TMOD3
Column: Table_8.xlsx-Dataset_S4A-Homokaryotypic_twins_pair_2

Genes (433): TOMM7 CDCA8 HMGA1 DUS1L ZNF138 ELOVL5 TLR10 ARHGEF7 GNPDA2 SPI1 ZFYVE19 KATNBL1 POM121C MCOLN2 BCAS4 RPS6KA1 DNAJB6 SERPINH1 SET TRIM65 ERI1 ZNF230 TMEM161B C1GALT1 PRRC2B SEC31A ZNF714 CDK12 CDKN1A AKIRIN2 WASHC2C HNRNPM ENPP2 GAR1 ADRM1 MMD LANCL2 RRP36 VPS53 LYPLA2 SCARF1 IRF7 CD226 RPL34 ARHGAP45 NOP9 TOR3A CTSZ MTHFSD TPCN1 CUL5 NPLOC4 CYTH1 GRK3 LIMK2 COG3 ACBD4 TRIM5 SRSF10 LRRK1 IARS1 ENDOD1 PLEKHA1 EHD1 ENC1 MAPK8IP3 IL15 GAN LCP1 SDHAF4 ENTR1 DHTKD1 EIF3F NUDCD1 TNIP1 DFFA DFFB MRI1 APOL3 IFIT5 ABI1 ESRRA IQGAP2 SYNPO WBP1L COX4I1 MAN1A1 SCARB1 IRF4 DNAAF2 TYK2 DTL ZC3H18 LDHA ARPC5L METTL22 PSAT1 MASTL SLC25A5 STEEP1 CHAF1A CAP1 TRPC4AP P2RY8 EIF5A USP36 LAMTOR3 UCHL1 NIPA1 ATP2A3 DLGAP4 ANAPC5 RTN4IP1 ZNF880 GOT2 SOAT1 TXNDC15 TPT1 RAB3GAP2 PSMB4 SLFN5 LIN54 MCM3AP SLC16A7 LIN7C PSME3IP1 POLR2L KNL1 ATAD3B PLCG2 ZPR1 RABGGTB VEGFA MSH3 BCL2L13 NT5C3B MFSD2A EIF5AL1 ZBTB43 LYRM7 POLR3E VKORC1L1 NACA CDCA4 LAMTOR4 SLC39A9 MAVS STOML2 ZNF250 AKIRIN1 ZNF160 DDX3X BRI3BP DGLUCY RPL9 CLEC2D HLA-DOA TSPAN33 SLC44A2 LRP8 CCL4 DDTL ITGB2 KIF22 TACC3 UROD SRP9 WDR91 SFI1 MRPS14 FAM78A TENT4A RAB29 ZFAND5 CAND1 FCER2 MRE11 ECHS1 ESR2 TRIM27 UNK HMGN1 KANSL1 DENND3 GPR132 TMEM41B NFATC2 SLC37A1 AGAP4 STAT6 PAFAH1B1 EEF2 SYNE3 UFSP2 TNRC18 SNX8 FNTA KHNYN JAML PANX1 VPS41 PJA2 CYREN IRF5 POU2F1 CINP SLC37A2 SART1 DNHD1 SF1 SPRING1 FNBP1 RBCK1 TNPO1 ANKRD33B SNX19 ECHDC3 ADAR STIM2 MRPS27 BCL2 DAP3 RMI2 YTHDC1 PRMT2IP PPIE PLCXD1 H3-3B DENND1A NLRC5 STXBP4 SRD5A1 PIEZO1 ADAM19 GJC1 CEP104 ICE2 MROH5 PHYKPL CACNA2D1 ITPR3 TAF5L KMT2B PKHD1L1 GOLT1B KRI1 UBE2G2 NOP53 SERPINB9 SETDB2 GSDMB FAM111A ANAPC16 FAS CTDSP2 ASPM DESI1 LSS PTPN6 MACC1 MAP2K7 TMED9 ZDHHC17 FAABTP IFI44 USP38 CCDC88B ZFP30 FAAP100 BIRC3 MELTF SF3A3 NELFB PTEN PRRG4 SUPT16H ADAM8 ZNF91 TMEM138 MMACHC CBLN3 HSP90AA1 CFDP1 TEC ACTMAP SMIM10L1 AKNA NCF1 ATP6V0A2 INTS4 PAK2 OPTN CD53 POLR3F YTHDC2 ZNF83 TVP23B BSG CCL22 LAPTM5 RPS19 ARID4B APOBEC3F HSPA4L NDUFAF2 DENND10 RAPGEF1 POU2AF1 APOOL NME3 RCN2 FASTKD4 SBF1 SWAP70 MAP3K4 PFKL BIRC5 EIF2AK4 AQR SH3BP2 PDLIM5 KIF21B CENATAC ST6GALNAC4 PTK2B IKZF3 RRAGC ATM CD70 TMSB4X ALKBH5 PRDM4 RXRB MSTO1 DNAJB14 RABL6 ANKRD12 EEF1A1 ALG10B SPRY2 DRAM1 PIGX RRP1B SEPTIN9 MAP3K8 UFM1 RANGAP1 TRAF1 SFT2D1 SLC35E2B ABHD17B POLG2 HLA-DPB1 HAGH AEN ARK2N POLR2B MED16 NAXE RBM23 GANAB APOL1 AGPAT3 FRG1 SLC25A43 ACO2 CD22 AIRIM GOLGA8A HP1BP3 PTBP3 PRDM2 ATF7IP AMPD3 GPRC5C PGAM5 GNG7 UQCRFS1 CIITA LSP1 AGPAT5 ASAH1 POMT1 TADA2A RERE PPP1R16B ERICH1 PUS1 KIFC2 DAPK1 CNN2 GTPBP2 PFKP SLC2A3 TLE5 DDX39A PKN3 THOC3 MRFAP1L1 GLRX5 POLR2J NBN HDAC7 H1-0 MRPL52 RNF44 HMGB1 RBM26 PSMC6 TNPO3 ZNF738 NEIL2 INTS3 SRP14 FGFRL1 TNFSF9 SLAMF7 ERN1 DPH1 VPS35 VDAC1 SLCO5A1 RRBP1 THRAP3 S100PBP CBX6 DSC2 TRAM1 KIAA0753 NOC2L SRSF4 ARID3A SNAPC4
Column: Table_8.xlsx-Dataset_S4A-Homokaryotypic_twins_pair_3

Paper: PMC6887657 (part 1 of 3)
